Paper: PMC13289848
Source: Rummagene, which extracts columns of genes from supplementary tables. Genes are given as human symbols even where the study used another organism, and not in the table's order.

Column: v1.xml-Table_1-Unnamed_0
Genes (10): CNOT1, CNOT4, CNOT11, CNOT10, CNOT3, CNOT9, CNOT6L, CNOT2, CNOT7, CNOT8

Column: v1.xml-Table_2-Symbol
Genes (11): TLE3, DDX3X, IRS4, IGF2BP1, AMOT, AVEN, TACC2, CNOT11, RACK1, CNOT1, MAGED1
